Paper: PMC9034855
Gene lists read by software from the paper's tables and supplementary files (Rummagene). Names were converted to human gene symbols, whatever the organism studied; row order is not kept.

Column: mmc1.pdf-27-Protein_name
Caption: Supplementary appendix
Genes (40): AGRN CCL20 CCL7 CD276 CD70 CD83 CLEC4C CLEC4D CNTNAP2 CSF3 CTRC CXADR CXCL17 CXCL8 DPP10 ENAH EPO FCAR FLT3LG FST HGF IL1RN IL6 ISM1 LAMP3 LGALS4 LGALS9 LRRN1 LTBR OSM PLAUR PROK1 PSPN SCG3 SCGB3A2 TANK TFF2 TGFA TNFRSF11B VEGFA

Column: mmc1.pdf-29-Protein_name
Caption: Supplementary appendix
Genes (5): CD276 CD70 CSF3 IL6 LRRN1
